Paper: PMC3118679
Source: Rummagene, which extracts columns of genes from supplementary tables. Genes are given as human symbols even where the study used another organism, and not in the table's order.

Column: bbi-1-2011-083.nxml--Gene
Caption: of genes measured clustered in main function related to protein synthesis is presented in **Table 1**  Gene symbol, description, and mRNA abundance relative to UXT for the 44 genes measured; genes are clustered based on main functions relative to mammary protein synthesis. The name of the proteins was used for the generation of Figure 1. Among the AAT SLC1A1 codes for EAAT3, SLC3A2 codes for 4F2hc, SLC7A5 codes for LAT1, SLC1A5 codes for ASCT2, SLC7A1 codes for CAT1, and SLC36A1 codes for PAT1 (see Additional file 2 for detailed description of the AAT). Among glucose transporters SLC2A isoforms encode for GLUT proteins. Other protein names used in Figure 1 are: AKT1, AKT3 are part of the PKB/AKT system, FRAP1 encode for mTOR, PIK3C3 encodes for vps34, PRKAA2 and PRKAB1 encode for AMPKα and β, and STK11 for LKB1Amino acid transporterSLC1A1SLC1A5SLC3A2SLC7A1SLC7A5SLC36A1Translation elongationEEF1A1EEF2JAK-STAT signalingELF5JAK2PRLRSTAT5BLeutRNAsynthetase and caseinCSN3LARSLARS2Protein synthesis machineRPL4RPL22RPL23RPL35RPS6mTOR, AMPK, and insulin signalingAKT1AKT3EIF4EEIF4EBP1EIF4EBP2FRAP1GSK3AINSRIRS1MAPK14PDPK1PIK3C2APIK3C3PRKAA2PRKAB1RHEBRPS6KB1STK11TP53TSC1TSC2Glucose transportSLC2A1SLC2A3SLC2A8
Genes (44): EIF4EBP1 PRKAB1 RPL4 PRLR TP53 AKT3 EEF2 RHEB GSK3A TSC1 STAT5B CSN3 LARS2 STK11 RPL35 SLC7A1 RPL22 EEF1A1 PIK3C2A MTOR SLC7A5 MAPK14 SLC1A5 JAK2 SLC2A3 SLC2A1 ELF5 EIF4EBP2 RPL23 PRKAA2 LARS1 RPS6 IRS1 EIF4E RPS6KB1 TSC2 INSR PDPK1 SLC1A1 AKT1 SLC36A1 SLC3A2 PIK3C3 SLC2A8

Column: Additional_file_2.docx-5-Human_gene_name
Caption: of the synthetic machinery appears to be used for production of milk proteins30 (See **Additional file 2**)
Genes (6): SLC38A3 SLC1A5 SLC38A5 SLC1A4 LAT2 SLC43A2

Column: Additional_file_2.docx-5-Gene
Caption: of the synthetic machinery appears to be used for production of milk proteins30 (See **Additional file 2**)
Genes (13): SLC7A6OS SLC38A4 SLC7A8 SLC38A3 SLC38A1 SLC1A5 SLC43A2 SLC38A5 SLC7A7 SLC7A5 SLC43A1 SLC38A2 SLC1A4

Column: Additional_file_2.docx-6-Human_gene_name
Caption: of the synthetic machinery appears to be used for production of milk proteins30 (See **Additional file 2**)
Genes (5): SLC7A3 SLC1A3 SLC1A1 GIT2 SLC1A2

Column: Additional_file_2.docx-6-Gene
Caption: of the synthetic machinery appears to be used for production of milk proteins30 (See **Additional file 2**)
Genes (8): SLC25A22 SLC7A2 SLC7A1 SLC1A3 SLC1A1 SLC7A11 SLC7A3 SLC1A2
